Source: Rummagene, which extracts columns of genes from supplementary tables. Genes are given as human symbols even where the study used another organism, and not in the table's order.

Genes (11): C3, C7, SUPT20H, PLAC8, C6, C12orf57, C4A, C9, C2, C5, BBS9
Column: 41598_2021_94456_MOESM1_ESM.docx-0-
Caption: Cortical activation was evaluated by fN**I**  Supplementary Information 1

Paper: PMC8333354
